Source: Rummagene, which extracts columns of genes from supplementary tables. Genes are given as human symbols even where the study used another organism, and not in the table's order.

Genes (12): DDR1, DDR2, FGFR1, FGFR2, FGFR3, FLT1, FLT3, FLT4, JAK1, JAK2, JAK3, KDR
Column: 43018_2023_630_MOESM3_ESM.xlsx-Supplementary_Table_1-Unnamed_8
Caption: of the structural core, resulted in a highly unique derivative in kinase inhibitors (Fig. **1a**)  This file contains supplementary data referenced in the paper

Paper: PMC10518257
